Paper: PMC9256406
Gene lists read by software from the paper's tables and supplementary files (Rummagene). Names were converted to human gene symbols, whatever the organism studied; row order is not kept.

Column: JO2022-7257738.nxml--Gene
Caption: and HSP90AA1 as independent influencing factors of a dismal prognosis for patients with HCC (**Table 2**)  Prognostic factors and risk-model genes of patients with HCC as determined by performing Cox regression analysisSLC41A3SEC61A1LRP4PPM1GHSP90AA1
Genes (5): SEC61A1, HSP90AA1, LRP4, PPM1G, SLC41A3
